Source: Rummagene, which extracts columns of genes from supplementary tables. Genes are given as human symbols even where the study used another organism, and not in the table's order.

Genes (47): ADGRL3 ASCC3 ATP10D ATP13A5 BAP1 BRD4 CHST3 CPAMD8 DMD DNHD1 EML5 EPHB1 GLUD2 GPR158 HIVEP1 IGSF10 INTS1 IRF2 KIF21B KIF26B KNDC1 KPRP LMTK1 LRFN2 LRIT1 LRPPRC MYO1B NFATC2 NIBAN1 NLRP2 NOS3 NOTCH2 OR51G1 PCDHB1 PDCD11 PHRF1 POM121L2 RNF17 SLITRK2 SPEG STK32B TEX15 TLR8 TP53 USP24 USP48 ZBTB18
Column: 12885_2022_10122_MOESM4_ESM.csv--Unnamed_0
Caption: ADRGL3 (Fig. 3K). The patients in C2 had a higher mutation rate of TP53 (**4**)  Additional file4: Supplementary excel 4. The mutation profiles in the TCGA LIHC cohort

Genes (16): CEBPA CEBPB CREB1 E2F4 FOXA1 FOXO1 HAVCR2 HNF1A ICOS LAG3 ONECUT1 PDCD1 PPARA PPARG SMAD3 ZBTB7A
Column: 12885_2022_10122_MOESM9_ESM.docx-0-SNHG1
Caption: Zhongshan Hospital. Small interfering RNA of SNHG7, scramble siRNA of SNHG7, smart silencer of SNHG**1**  Additional file9: Supplementary Table 1. Sequences of Primers used for qRT-PCR

Paper: PMC9531484
